Source: Rummagene, which extracts columns of genes from supplementary tables. Genes are given as human symbols even where the study used another organism, and not in the table's order.

Genes (6): TH GAL NPY TFF2 GRHL3 VIP
Column: 12031_2011_Article_9691.nxml--Unnamed_0
Caption: heterogenous population composed of neurons using various substances as their main neurotransmitters (Figs. 1, **2**)  Relative frequencies of the main subsets of CB+/FB+ neurons in the inferior mesenteric ganglia of control and PE animalsCTHNPYSOMVIPNOSLENKSPVAChTGALPACAP

Paper: PMC3447145
